Source: Rummagene, which extracts columns of genes from supplementary tables. Genes are given as human symbols even where the study used another organism, and not in the table's order.

Genes (898): A4GALT, ABCB4, ABCC11, ABCC12, ABCC3, ABCC9, ABCG1, ABLIM3, ABTB3, ACE, ACOX2, ACP3, ACSL4, ACSM3, ACSS3, ACTL8, ACTRT3, ADAM8, ADCY1, ADCY2, ADCY9, ADGRF1, ADGRL2, ADK, ADM2, ADORA1, ADPRH, ADRA2A, ADRA2C, AFAP1, AGAP2, AGPAT4, AHNAK2, AIFM1, AK7, AK8, AK9, AKAP12, AKNA, AKR7A2, AKR7A3, ALDH3B2, ALG13, ALKBH6, ALOX15, ALPK1, AMER1, AMMECR1, ANGPT1, ANKRD18B, ANKRD34B, ANKRD35, ANKRD36, ANO1, ANTXR1, ANTXR2, AOC1, AP1M1, APOBEC3B, APOD, ARHGAP28, ARHGAP31, ARHGEF6, ARID3A, ARMC3, ARMCX1, ARMCX2, ARMCX4, ARRDC4, ARSB, ARSG, ARSJ, ASRGL1, ATG16L2, ATP10B, ATP2A3, ATP7A, ATP7B, ATRX, AXL, B4GALNT2, B4GALNT4, B4GALT1, BAGE, BAGE3, BAGE4, BAGE5, BAMBI, BATF, BCAS1, BCHE, BCL2, BDNF, BEX3, BHLHE40, BMAL2, BMP4, BOC, BRINP3, BRWD3, BTN3A2, C1GALT1C1, C1orf167, C1orf21, C1orf226, C3orf70, C5, C8orf34, CACHD1, CACNG4, CALCR, CAMKK1, CAPN13, CAPN14, CAPS, CARD6, CARD9, CASP1, CBS, CCDC110, CCDC146, CCDC159, CCDC169-SOHLH2, CCDC28A, CCDC39, CCDC40, CCDC7, CCDC80, CCDC82, CCDC9B, CCL20, CCL28, CCN1, CCN5, CCNO, CCNQ, CCT6B, CD109, CD302, CD34, CD74, CDC20B, CDC42EP3, CDH10, CDK18, CDKN2A, CDKN2B, CDON, CECR2, CELSR2, CEP112, CERS1, CFAP119, CFAP157, CFAP263, CFAP300, CFAP43, CFAP70, CFAP73, CFAP92, CFL2, CGNL1, CGREF1, CHAC1, CHIC1, CHMP6, CHN1, CHRD, CIAO2B, CIBAR1, CIMAP3, CITED1, CLCN4, CLDN1, CLDN16, CLEC7A, CLGN, CLIC6, CLMP, CLSTN2, CLYBL, CMC4, CMPK2, CNTN2, CNTN3, CNTNAP1, CNTNAP2, CNTNAP4, COL15A1, COL18A1, COL25A1, COL28A1, COL2A1, COL4A6, COL5A3, CORO2A, COX7B, CP, CPNE8, CRISP3, CRY1, CSMD1, CSMD2, CSTF2, CTSS, CXCL12, CXCR4, CYP4V2, CYS1, DAPP1, DCAKD, DCN, DDX60, DEGS2, DENND5B, DGKA, DIAPH2, DIO1, DIPK1A, DIPK1B, DKK1, DLL1, DMBX1, DMD, DNAAF11, DNAAF19, DNAAF3, DNAH7, DNAI4, DNAJC12, DNAJC22, DOCK11, DOK7, DPM3, DPPA2, DPYSL2, DYNC1I1, DZIP1L, EFHB, EFNB2, EFR3B, EGFL7, EGLN3, EGR3, ELAVL2, ELOVL2, ELOVL3, ELOVL4, ELOVL6, EML6, EMP1, ENC1, ENKUR, ENO2, ENO4, ENPP1, EPB41L3, EPGN, EPHA4, EPHB2, EPSTI1, ERVMER34-1, EVC, EVPL, EVPLL, F7, FAAH, FADS2, FAM13C, FAM169A, FAM171A2, FAM43A, FAM78A, FASN, FBXL8, FGFR4, FIBCD1, FKBP10, FLRT3, FLT1, FMN1, FMNL2, FMO3, FMO5, FMR1, FOXJ1, FOXR2, FPR3, FRMD3, FSIP1, FXYD3, FZD6, GAB2, GABRA3, GABRB3, GALNT5, GALNT6, GATD1, GBA3, GBP1, GCNT2, GDAP1, GFOD1, GJA1, GJA3, GLDC, GLT8D2, GLYATL3, GNAI1, GNAZ, GPC6, GPD1, GPM6B, GPNMB, GPR143, GPR156, GPR161, GPR63, GPRASP1, GPRASP3, GRAMD2A, GREM2, GRIA2, GRID2IP, GRIK3, GRIP1, GSDME, GUCY1A2, GYG2, H2AC7, H2BC15, H2BC9, H3C13, H4C16, H4C3, HAP1, HCK, HDAC4, HDAC9, HDGFL3, HDX, HECW2, HELZ2, HEPH, HERC5, HES2, HES6, HEY2, HMCN1, HMG20B, HMGB3, HMGCS2, HMGN5, HNMT, HOXB7, HPRT1, HR, HS3ST3B1, HS6ST3, HSD17B1, HSD17B7, HSF4, HSPB8, HSPBAP1, HTRA1, HYDIN, ICAM5, ID4, IER5L, IFFO2, IFI27, IFI44, IFI6, IFIT1, IFIT2, IFIT3, IFIT5, IFITM10, IFT27, IGBP1, IGFBP2, IGFBP4, IGFBP7, IGSF11, IL1R1, IL36R, INHBE, INKA2, INSIG2, INSYN1, IRF5, IRF9, IRS1, ISG15, ISG20, ITGA10, ITGA5, ITGB6, ITGB8, ITM2A, ITPK1, ITPRID1, JHY, JMJD7-PLA2G4B, JPH2, JRKL, KCNH1, KCNH3, KCNJ13, KCNJ2, KCNJ3, KCNK5, KCNMA1, KCNMB4, KCNQ5, KCTD7, KIF12, KITLG, KLHL13, KLRG2, KRCC1, KRT13, KRT15, KRT4, KYNU, L3HYPDH, L3MBTL1, L3MBTL3, LAMP2, LAMP3, LAS1L, LCA5, LCN12, LDHB, LDLR, LEF1, LFNG, LHFPL6, LHX1, LIFR, LIMCH1, LIMS1, LIN28B, LIPH, LIPT2, LLGL2, LMF2, LMO3, LMO4, LMX1B, LONRF2, LPL, LRFN4, LRG1, LRP1B, LRRC75B, LRRIQ1, LRRN1, LRRN3, LTBP4, LY75-CD302, LYPD6B, MAFB, MAGEA1, MAGEA12, MAGEA3, MAGEA6, MAGEB6, MAGEC2, MAML2, MAN1C1, MAOA, MAP10, MAP1A, MAP6D1, MAPK15, MAPRE2, MARCKS, MATN3, MCF2L2, MCHR1, MCIDAS, MCTS1, MDGA1, MDGA2, MDH1B, MECOM, MEGF6, MEI4, MET, MEX3B, MGLL, MGST3, MICOS10-NBL1, MICOS13, MMP14, MMP15, MMP16, MMP28, MMUT, MOB3B, MOK, MPPED2, MRAP2, MROH6, MSRA, MTCP1, MTERF2, MTMR8, MTSS1, MUC15, MX1, MYC, MYLK4, MYO1B, MZB1, NAALADL2, NALF1, NAP1L2, NBL1, NBPF10, NBPF20, NCF2, NDNF, NDP, NDRG1, NDST4, NDUFA7, NEB, NEDD9, NEIL2, NEK10, NEK9, NELFA, NELL2, NEO1, NHERF1, NIBAN1, NKAIN1, NKX3-2, NMB, NME5, NOL4, NOL4L, NOS1AP, NOSTRIN, NOX5, NPDC1, NPY1R, NR1D2, NR2F1, NR4A1, NRBP2, NRG4, NT5M, NTN4, NUAK2, NUDT2, NXPH3, OAS1, OAS2, OASL, OGDHL, OLFM1, OLR1, OPHN1, OR8G1, OR8G5, OSGIN1, OSMR, P2RY10, PADI2, PAGE1, PAPSS2, PARP11, PARP8, PARP9, PAX6, PCDH19, PCDH20, PCDHB15, PCK2, PCSK6, PDE8B, PDLIM3, PDZD4, PDZK1, PFKFB3, PFKFB4, PFN2, PFN4, PGLYRP2, PGM2L1, PHLDA1, PHLDB2, PHYHD1, PIK3AP1, PIK3C2G, PIK3R1, PIP, PIP5K1C, PITPNC1, PKD1L2, PLA2G4A, PLA2G4B, PLAAT5, PLCB2, PLCE1, PLCL1, PLEKHD1, PLEKHG4, PLEKHG4B, PLEKHH2, PLEKHO1, PLK2, PLLP, PLPPR2, PLXDC2, PLXND1, PNMA8A, POF1B, POU3F2, PPARGC1A, PPARGC1B, PPIL1, PPIL6, PPP1R1B, PPP1R3C, PPP2R2C, PPTC7, PRAG1, PRKCA, PRODH, PROS1, PRPS1, PTGES, PWWP3B, PXDNL, PYCR3, PYGO1, PYHIN1, RAB37, RADIL, RAPGEF3, RAPGEFL1, RASGRP1, RASL11B, RASSF8, RBM24, RBM38, RBM41, RBM44, RBPMS, REEP1, RET, RGPD3, RGS11, RGS12, RGS6, RHBDL3, RHPN1, RIGI, RIMKLA, RIMS1, RIMS4, RNF128, RNF17, RNF180, RNF24, ROBO2, RORB, RPL35, RPL36A, RPL36A-HNRNPH2, RPP40, RPS10, RPS28, RRS1, RSAD2, RSPH1, RSPH4A, RTL5, RUNDC3B, RUNX1, RUNX1T1, RUNX2, SAMD9, SAMD9L, SAMHD1, SAMM50, SARM1, SATB2, SCD, SCIN, SCN8A, SCNN1B, SCNN1G, SCUBE2, SDHD, SDR16C5, SEC14L2, SECTM1, SEL1L3, SEMA3G, SEPHS2, SERHL2, SERPINA3, SERPINB1, SETBP1, SFMBT2, SGPP1, SH3BGRL, SH3BP1, SHROOM1, SIPA1, SIPA1L2, SKIDA1, SLC12A4, SLC13A3, SLC16A2, SLC16A3, SLC16A4, SLC16A5, SLC18B1, SLC1A1, SLC1A4, SLC22A17, SLC22A4, SLC25A18, SLC25A5, SLC26A6, SLC26A7, SLC27A2, SLC2A10, SLC2A12, SLC37A2, SLC39A2, SLC44A5, SLC47A1, SLC49A3, SLC4A11, SLC4A8, SLC6A17, SLC6A8, SLC7A11, SLC7A5, SLFN11, SLFN13, SLITRK5, SLITRK6, SLPI, SMARCA1, SMCO3, SOHLH2, SOX2, SPACA6, SPAG8, SPATA17, SPATA6, SPINK13, SPINK4, SPINK5, SPRED1, SPTBN4, SPTBN5, SRARP, SRCIN1, SRGAP1, SRGN, SSPN, SSTR2, ST3GAL4, ST6GALNAC2, STAT5A, STC1, STK39, STOM, STON2, STOX1, STRIP2, STS, STX19, STXBP2, STXBP5L, STXBP6, SULF1, SUSD2, SUSD4, SYBU, SYT13, SYT8, SYTL1, SYTL2, TAF13, TAT, TBCEL, TCEAL9, TCF4, TEKT1, TENM1, TENT5C, TEX14, TFB2M, TFF1, TFF3, TGFB2, TGFBR1, TGFBR3, TGM2, THAP2, THRSP, TICAM2, TIGD4, TIGD7, TIMM8A, TIMP1, TINAGL1, TINCR, TMC8, TMCC2, TMEM169, TMEM178B, TMEM184A, TMEM229B, TMEM231, TMEM232, TMEM45A, TMEM52B, TMOD2, TMTC1, TNFRSF10C, TNFRSF11A, TNFSF15, TNNC1, TNNI2, TP53I3, TP63, TPM4, TPTE, TRAF5, TRANK1, TRDN, TREX1, TRIM2, TRIM22, TRIM38, TRMT2B, TRPC1, TSPOAP1, TTC12, TTC7B, TTN, TUB, TUBA1A, TUBG2, TXLNB, UBL3, UBXN8, UGCG, UGT3A2, UNC5B, UNC5C, UTP14A, VASH1, VIPR1, VLDLR, VMA21, VPS35L, VSIR, VWA2, VWA5B2, WLS, WNK3, WNT7B, XAF1, XYLT1, YPEL1, ZBBX, ZBTB7C, ZC3HAV1L, ZCWPW1, ZDBF2, ZFPM2, ZFYVE28, ZMIZ1, ZMYND10, ZNF114, ZNF208, ZNF214, ZNF229, ZNF454, ZNF484, ZNF501, ZNF502, ZNF711, ZNF804A, ZP3, ZSWIM5
Column: 13058_2018_963_MOESM6_ESM.xlsx-T-47D-Unnamed_0
Caption: absolute value of fold change |FC| was > 2 (Fig. 4a and Additional file **6**)  Summary of results of RNA-seq of sh-Control and sh5-UNC5A clones of MCF7 and T-47D cells. Various comparisons are shown. (XLSX 859 kb)

Genes (6): APOBEC3B, BCL2, ELF5, NTN4, PGR, UNC5A
Column: 13058_2018_963_MOESM1_ESM.docx-2-ACTB
Caption: Treatments consisted vehicle, heregulin-β**1**  Tables that describe antibodies and primers used in the study. (DOCX 121 kb)

Paper: PMC5932758
